Paper: PMC11425175
Source: Rummagene, which extracts columns of genes from supplementary tables. Genes are given as human symbols even where the study used another organism, and not in the table's order.

Column: main.nxml-Table_2-Gene_markers
Genes (23): BCL6 CCR7 CD19 CD2 CD8A CEACAM8 CPA3 CTLA4 GATA3 HDC IL13 IL17A KIR2DL1 LAG3 MS4A2 OCA2 STAT3 STAT4 STAT5A STAT6 TBX21 TPSAB1 TPSB2
